Source: Rummagene, which extracts columns of genes from supplementary tables. Genes are given as human symbols even where the study used another organism, and not in the table's order.

Genes (10): EGFR, FH, NF1, PDK1, PGAM1, PIK3CA, PTEN, SIRT1, STK11, TSC2
Column: cancers-16-03513.nxml-Table_1-Oncogenic_Protein

Paper: PMC11506062
